Paper: PMC6004400
Gene lists read by software from the paper's tables and supplementary files (Rummagene). Names were converted to human gene symbols, whatever the organism studied; row order is not kept.

Column: fonc-08-00217.nxml--Gene
Caption: were set up in a MicroAmp® Fast Optical 96-well reaction plate (Applied Biosystems) with **2**  List of primers used to determine relative gene expressionBeta-2-microglobulin (B2M)B2MTP53RB1CDC20SLC2A1DNMT1DNMT3ADNMT3BCDKN2ASMARCA4CCND1GFPHRASNOTCH1NOTHC1MDM2PTEN
Genes (15): B2M, CCND1, CDC20, CDKN2A, DNMT1, DNMT3A, DNMT3B, HRAS, MDM2, NOTCH1, PTEN, RB1, SLC2A1, SMARCA4, TP53
